Paper: PMC9298974
Gene lists read by software from the paper's tables and supplementary files (Rummagene). Names were converted to human gene symbols, whatever the organism studied; row order is not kept.

Column: fnins-16-880023.nxml--Factor
Caption: Factor analysis revealed eight factors (**Table 1**)  The eight factors of the Daily Habit Scale, their descriptive labels, eigenvalues, and percent of variance accounted for. For each factor, the items loaded on that factor and their respective factor loadings are also shownF1F2F3F4F5F6F7F8
Genes (6): F8 F5 F7 ATP5PF F2 F3
